Gene lists read by software from the paper's tables and supplementary files (Rummagene). Names were converted to human gene symbols, whatever the organism studied; row order is not kept.

Genes (6): CCL2, ELANE, GAPDH, IL10, IL17A, MUC5AC
Column: ECAM2019-6471815.nxml--Gene
Caption: and synthesized by Sangon Biotech Co., Ltd. (Shanghai, China) and sequences were shown in **Table 1**  Primers sequence used for RT-qPCRGAPDHRVMUC5ACRORγtFoxp3IL-17IL-10NEMCP-1

Paper: PMC6360623
